Paper: PMC8501630 (part 5 of 9)
Source: Rummagene, which extracts columns of genes from supplementary tables. Genes are given as human symbols even where the study used another organism, and not in the table's order.

Column: 12885_2021_8811_MOESM2_ESM.xlsx-recurrent-aberrations-ascat-fre-Unnamed_257
Caption: DNA copy number profiles with numerous recurrent alterations observed in almost all chromosomes (Fig. **2**)  Additional file 2. Recurrent aberrant regions and associated genes
Genes (15): EEF1AKMT1 ENTREP1 ERO1B GFRA3 GLOD5 HLF HOMER2 IQCN LARP7 MARCKS NCALD RILP USP17L2 WNT7B ZNHIT1

Column: 12885_2021_8811_MOESM2_ESM.xlsx-recurrent-aberrations-ascat-fre-Unnamed_258
Caption: DNA copy number profiles with numerous recurrent alterations observed in almost all chromosomes (Fig. **2**)  Additional file 2. Recurrent aberrant regions and associated genes
Genes (12): ESRRG GIN1 GLRA2 JPT1 KISS1R LEF1 MAS1 NAA16 NCOA2 RNASEK VPS37A ZSCAN21

Column: 12885_2021_8811_MOESM2_ESM.xlsx-recurrent-aberrations-ascat-fre-Unnamed_259
Caption: DNA copy number profiles with numerous recurrent alterations observed in almost all chromosomes (Fig. **2**)  Additional file 2. Recurrent aberrant regions and associated genes
Genes (12): CGAS ETNK2 GLRA1 HOXB1 IDH2 KLF1 LIN54 NALCN NUTM2F RNF112 WRN XPNPEP3

Column: 12885_2021_8811_MOESM2_ESM.xlsx-recurrent-aberrations-ascat-fre-Unnamed_260
Caption: DNA copy number profiles with numerous recurrent alterations observed in almost all chromosomes (Fig. **2**)  Additional file 2. Recurrent aberrant regions and associated genes
Genes (12): ETV3 GLRX GLUD2 HOXB13 IDH3A KLF16 MCHR2 NBEA NUTM2G RNF167 XKR5 XRCC6

Column: 12885_2021_8811_MOESM2_ESM.xlsx-recurrent-aberrations-ascat-fre-Unnamed_261
Caption: DNA copy number profiles with numerous recurrent alterations observed in almost all chromosomes (Fig. **2**)  Additional file 2. Recurrent aberrant regions and associated genes
Genes (11): ETV3L GM2A GNL3L IGDCC3 KLF2 MCM9 PRAC2 RNF222 TMEM272 XKR6 ZBED4

Column: 12885_2021_8811_MOESM2_ESM.xlsx-recurrent-aberrations-ascat-fre-Unnamed_262
Caption: DNA copy number profiles with numerous recurrent alterations observed in almost all chromosomes (Fig. **2**)  Additional file 2. Recurrent aberrant regions and associated genes
Genes (9): EXO1 GMCL2 GPC3 HOXB2 IGDCC4 KLHL26 MDN1 MRM3 ZC3H7B

Column: 12885_2021_8811_MOESM2_ESM.xlsx-recurrent-aberrations-ascat-fre-Unnamed_263
Caption: DNA copy number profiles with numerous recurrent alterations observed in almost all chromosomes (Fig. **2**)  Additional file 2. Recurrent aberrant regions and associated genes
Genes (11): DIPK1B EXOC8 GPC4 HOXB3 IGF1R KRI1 ME1 NDFIP2 NDRG1 RACK1 RPA1

Column: 12885_2021_8811_MOESM2_ESM.xlsx-recurrent-aberrations-ascat-fre-Unnamed_264
Caption: DNA copy number profiles with numerous recurrent alterations observed in almost all chromosomes (Fig. **2**)  Additional file 2. Recurrent aberrant regions and associated genes
Genes (10): F11R GPKOW HOXB4 IL16 LDLR MED23 MIGA2 NDUFB9 NEK3 RPAIN

Column: 12885_2021_8811_MOESM2_ESM.xlsx-recurrent-aberrations-ascat-fre-Unnamed_265
Caption: DNA copy number profiles with numerous recurrent alterations observed in almost all chromosomes (Fig. **2**)  Additional file 2. Recurrent aberrant regions and associated genes
Genes (9): F13B GNPDA1 GPM6B HOXB5 IMP3 LINGO3 NECAB1 NEK5 RPH3AL

Column: 12885_2021_8811_MOESM2_ESM.xlsx-recurrent-aberrations-ascat-fre-Unnamed_266
Caption: DNA copy number profiles with numerous recurrent alterations observed in almost all chromosomes (Fig. **2**)  Additional file 2. Recurrent aberrant regions and associated genes
Genes (10): F5 GPBP1 GPR101 HOXB6 INO80 LMNB2 MICAL1 NHLRC3 NIPAL2 RPL26

Column: 12885_2021_8811_MOESM2_ESM.xlsx-recurrent-aberrations-ascat-fre-Unnamed_268
Caption: DNA copy number profiles with numerous recurrent alterations observed in almost all chromosomes (Fig. **2**)  Additional file 2. Recurrent aberrant regions and associated genes
Genes (11): GPR119 GPR151 HOXB8 IQCH MMS22L NIBAN1 NRBP2 NUFIP1 RTN4RL1 SPATA31A1 XPO7

Column: 12885_2021_8811_MOESM2_ESM.xlsx-recurrent-aberrations-ascat-fre-Unnamed_269
Caption: DNA copy number profiles with numerous recurrent alterations observed in almost all chromosomes (Fig. **2**)  Additional file 2. Recurrent aberrant regions and associated genes
Genes (11): ADGRV1 FAM163A GPR143 HOXB9 IQGAP1 MOXD1 NSMCE2 NUP58 SAT2 SPATA31A3 ZDHHC2

Column: 12885_2021_8811_MOESM2_ESM.xlsx-recurrent-aberrations-ascat-fre-Unnamed_270
Caption: DNA copy number profiles with numerous recurrent alterations observed in almost all chromosomes (Fig. **2**)  Additional file 2. Recurrent aberrant regions and associated genes
Genes (10): FAM177B GPR173 GPRIN1 HSD17B1 IREB2 MRAP2 NUDCD1 SCARF1 SPATA31C2 ZNF395

Column: 12885_2021_8811_MOESM2_ESM.xlsx-recurrent-aberrations-ascat-fre-Unnamed_271
Caption: DNA copy number profiles with numerous recurrent alterations observed in almost all chromosomes (Fig. **2**)  Additional file 2. Recurrent aberrant regions and associated genes
Genes (12): ENTREP3 GPR174 GPX3 HSF5 ISG20 LSM5 MRPL18 OC90 OLFM4 SCO1 SPATA31D1 ZNF596

Column: 12885_2021_8811_MOESM2_ESM.xlsx-recurrent-aberrations-ascat-fre-Unnamed_272
Caption: DNA copy number profiles with numerous recurrent alterations observed in almost all chromosomes (Fig. **2**)  Additional file 2. Recurrent aberrant regions and associated genes
Genes (9): FAM20B GPR34 GPX8 HSPB9 ISL2 MACC1 ODF1 SENP3 ZNF703

Column: 12885_2021_8811_MOESM2_ESM.xlsx-recurrent-aberrations-ascat-fre-Unnamed_273
Caption: DNA copy number profiles with numerous recurrent alterations observed in almost all chromosomes (Fig. **2**)  Additional file 2. Recurrent aberrant regions and associated genes
Genes (11): COX20 GPR50 GRAMD2B ICAM2 ISLR MAD1L1 MTHFD1L OPLAH SERPINF1 SPATA31D4 ZNF705G

Column: 12885_2021_8811_MOESM2_ESM.xlsx-recurrent-aberrations-ascat-fre-Unnamed_274
Caption: DNA copy number profiles with numerous recurrent alterations observed in almost all chromosomes (Fig. **2**)  Additional file 2. Recurrent aberrant regions and associated genes
Genes (9): ADGRG2 FAM78A GRIA1 ISLR2 MAFK MRPL58 MTO1 OSGIN2 SERPINF2

Column: 12885_2021_8811_MOESM2_ESM.xlsx-recurrent-aberrations-ascat-fre-Unnamed_275
Caption: DNA copy number profiles with numerous recurrent alterations observed in almost all chromosomes (Fig. **2**)  Additional file 2. Recurrent aberrant regions and associated genes
Genes (10): BRINP2 GPR82 GRK6 IFI35 ITGA11 MAGI2 MTRF1L OSR2 OXGR1 SGSM2

Column: 12885_2021_8811_MOESM2_ESM.xlsx-recurrent-aberrations-ascat-fre-Unnamed_276
Caption: DNA copy number profiles with numerous recurrent alterations observed in almost all chromosomes (Fig. **2**)  Additional file 2. Recurrent aberrant regions and associated genes
Genes (11): BRINP3 FANCC GPRASP1 GRM6 IGF2BP1 ITPKA MDH2 MYB OTUD6B PABPC3 SHBG

Column: 12885_2021_8811_MOESM2_ESM.xlsx-recurrent-aberrations-ascat-fre-Unnamed_277
Caption: DNA copy number profiles with numerous recurrent alterations observed in almost all chromosomes (Fig. **2**)  Additional file 2. Recurrent aberrant regions and associated genes
Genes (11): FANCG GPRASP2 GRPEL2 IVD MEOX2 MINDY1 MYCT1 OXR1 PAN3 SHISA6 SPPL2C

Column: 12885_2021_8811_MOESM2_ESM.xlsx-recurrent-aberrations-ascat-fre-Unnamed_278
Caption: DNA copy number profiles with numerous recurrent alterations observed in almost all chromosomes (Fig. **2**)  Additional file 2. Recurrent aberrant regions and associated genes
Genes (10): FBP1 GARIN4 GRIA3 GRXCR2 INTS2 JMJD7 MYO6 PABPC1 PARP4 SHMT1

Column: 12885_2021_8811_MOESM2_ESM.xlsx-recurrent-aberrations-ascat-fre-Unnamed_279
Caption: DNA copy number profiles with numerous recurrent alterations observed in almost all chromosomes (Fig. **2**)  Additional file 2. Recurrent aberrant regions and associated genes
Genes (10): FBP2 GRIPAP1 GTF2H2C_2 ITGA2B JMJD7-PLA2G4B NCOA7 PAG1 PCCA RUMY1 SHPK

Column: 12885_2021_8811_MOESM2_ESM.xlsx-recurrent-aberrations-ascat-fre-Unnamed_280
Caption: DNA copy number profiles with numerous recurrent alterations observed in almost all chromosomes (Fig. **2**)  Additional file 2. Recurrent aberrant regions and associated genes
Genes (10): FAM78B FBXO10 GRPR GZMA ITGA3 KBTBD13 MICALL2 PARP10 PCDH17 SLC13A5

Column: 12885_2021_8811_MOESM2_ESM.xlsx-recurrent-aberrations-ascat-fre-Unnamed_281
Caption: DNA copy number profiles with numerous recurrent alterations observed in almost all chromosomes (Fig. **2**)  Additional file 2. Recurrent aberrant regions and associated genes
Genes (10): FAM89A FBXW2 GSPT2 GZMK ITGB3 MIOS PCDH20 PCLAF PDE7A SLC16A11

Column: 12885_2021_8811_MOESM2_ESM.xlsx-recurrent-aberrations-ascat-fre-Unnamed_282
Caption: DNA copy number profiles with numerous recurrent alterations observed in almost all chromosomes (Fig. **2**)  Additional file 2. Recurrent aberrant regions and associated genes
Genes (10): FASLG FBXW5 GUCY2F ITGB4 MACROH2A1 MINAR1 MLXIPL PCDH8 PDP1 SLC16A13

Column: 12885_2021_8811_MOESM2_ESM.xlsx-recurrent-aberrations-ascat-fre-Unnamed_283
Caption: DNA copy number profiles with numerous recurrent alterations observed in almost all chromosomes (Fig. **2**)  Additional file 2. Recurrent aberrant regions and associated genes
Genes (10): CEMIP FBXO28 FCN1 GYG2 HAND1 JMJD6 MMD2 PCDH9 PEX2 SLC25A11

Column: 12885_2021_8811_MOESM2_ESM.xlsx-recurrent-aberrations-ascat-fre-Unnamed_284
Caption: DNA copy number profiles with numerous recurrent alterations observed in almost all chromosomes (Fig. **2**)  Additional file 2. Recurrent aberrant regions and associated genes
Genes (9): ATOSA CPQ FCAMR FCN2 H2AB2 HAPLN1 JUP PCID2 SLC25A35

Column: 12885_2021_8811_MOESM2_ESM.xlsx-recurrent-aberrations-ascat-fre-Unnamed_285
Caption: DNA copy number profiles with numerous recurrent alterations observed in almost all chromosomes (Fig. **2**)  Additional file 2. Recurrent aberrant regions and associated genes
Genes (10): FCER1A FGD3 H2AB3 HARS1 KAT2A KIF23 MRPL32 NDUFAF4 PHF20L1 SLC2A4

Column: 12885_2021_8811_MOESM2_ESM.xlsx-recurrent-aberrations-ascat-fre-Unnamed_286
Caption: DNA copy number profiles with numerous recurrent alterations observed in almost all chromosomes (Fig. **2**)  Additional file 2. Recurrent aberrant regions and associated genes
Genes (11): FCER1G FIBCD1 H2BW2 HARS2 KAT7 KIF7 MRPS17 NHSL1 PDS5B PI15 SLC43A2

Column: 12885_2021_8811_MOESM2_ESM.xlsx-recurrent-aberrations-ascat-fre-Unnamed_287
Caption: DNA copy number profiles with numerous recurrent alterations observed in almost all chromosomes (Fig. **2**)  Additional file 2. Recurrent aberrant regions and associated genes
Genes (11): FCGR2A FKBP15 H2BW1 HAVCR1 KCNH4 KLF13 MRPS24 NKAIN2 PDX1 PKHD1L1 SLC47A1

Column: 12885_2021_8811_MOESM2_ESM.xlsx-recurrent-aberrations-ascat-fre-Unnamed_288
Caption: DNA copy number profiles with numerous recurrent alterations observed in almost all chromosomes (Fig. **2**)  Additional file 2. Recurrent aberrant regions and associated genes
Genes (10): FCGR2B FKTN HAVCR2 KCNH6 KLHL25 MYL7 NMBR PHF11 PKIA SLC47A2

Column: 12885_2021_8811_MOESM2_ESM.xlsx-recurrent-aberrations-ascat-fre-Unnamed_289
Caption: DNA copy number profiles with numerous recurrent alterations observed in almost all chromosomes (Fig. **2**)  Additional file 2. Recurrent aberrant regions and associated genes
Genes (9): FCGR2C HAUS7 HBEGF KCNJ16 LACTB MYO1G NOX3 PLEC SLC5A10

Column: 12885_2021_8811_MOESM2_ESM.xlsx-recurrent-aberrations-ascat-fre-Unnamed_290
Caption: DNA copy number profiles with numerous recurrent alterations observed in almost all chromosomes (Fig. **2**)  Additional file 2. Recurrent aberrant regions and associated genes
Genes (9): FCGR3A HCCS HDAC3 KCNJ2 LARP6 NACAD NR2E1 PIBF1 PLEKHF2

Column: 12885_2021_8811_MOESM2_ESM.xlsx-recurrent-aberrations-ascat-fre-Unnamed_291
Caption: DNA copy number profiles with numerous recurrent alterations observed in almost all chromosomes (Fig. **2**)  Additional file 2. Recurrent aberrant regions and associated genes
Genes (9): FCRL1 HCFC1 HEXB KCTD2 LCMT2 NCF1 NT5DC1 PMP2 POLR1D

Column: 12885_2021_8811_MOESM2_ESM.xlsx-recurrent-aberrations-ascat-fre-Unnamed_292
Caption: DNA copy number profiles with numerous recurrent alterations observed in almost all chromosomes (Fig. **2**)  Additional file 2. Recurrent aberrant regions and associated genes
Genes (8): FCRL2 HDAC6 HIGD2A LCTL NT5E POLR2K POMP TMEM94

Column: 12885_2021_8811_MOESM2_ESM.xlsx-recurrent-aberrations-ascat-fre-Unnamed_293
Caption: DNA copy number profiles with numerous recurrent alterations observed in almost all chromosomes (Fig. **2**)  Additional file 2. Recurrent aberrant regions and associated genes
Genes (9): FCRL3 HDAC8 HINT1 KANSL1 LDHAL6B MIEF2 NUP43 POP1 POSTN

Column: 12885_2021_8811_MOESM2_ESM.xlsx-recurrent-aberrations-ascat-fre-Unnamed_294
Caption: DNA copy number profiles with numerous recurrent alterations observed in almost all chromosomes (Fig. **2**)  Additional file 2. Recurrent aberrant regions and associated genes
Genes (10): COXFA4 FCRL4 HK3 KIF18B LEO1 NUS1 POU4F1 PPP1R16A PUDP SMCR8

Column: 12885_2021_8811_MOESM2_ESM.xlsx-recurrent-aberrations-ascat-fre-Unnamed_295
Caption: DNA copy number profiles with numerous recurrent alterations observed in almost all chromosomes (Fig. **2**)  Additional file 2. Recurrent aberrant regions and associated genes
Genes (11): FCRL5 FNBP1 HDX KIF19 LINGO1 LONP1 NEUROD6 OGFRL1 PRDM14 SMG6 URAD

Column: 12885_2021_8811_MOESM2_ESM.xlsx-recurrent-aberrations-ascat-fre-Unnamed_296
Caption: DNA copy number profiles with numerous recurrent alterations observed in almost all chromosomes (Fig. **2**)  Additional file 2. Recurrent aberrant regions and associated genes
Genes (12): FCRL6 FOXB2 HEPH HMGCR KIF2B LINS1 LPAR2 NFE2L3 OLIG3 PREX2 PROZ SMTNL2

Column: 12885_2021_8811_MOESM2_ESM.xlsx-recurrent-aberrations-ascat-fre-Unnamed_297
Caption: DNA copy number profiles with numerous recurrent alterations observed in almost all chromosomes (Fig. **2**)  Additional file 2. Recurrent aberrant regions and associated genes
Genes (12): ADGRL1 FCRLA FOXD4 HMGB3 HMGXB3 KLHL10 LIPC NOD1 OOEP PRR20B PSCA SMYD4

Column: 12885_2021_8811_MOESM2_ESM.xlsx-recurrent-aberrations-ascat-fre-Unnamed_298
Caption: DNA copy number profiles with numerous recurrent alterations observed in almost all chromosomes (Fig. **2**)  Additional file 2. Recurrent aberrant regions and associated genes
Genes (11): FCRLB HMGN5 HMHB1 KLHL11 LMAN1L LRIG1 NPC1L1 OPRM1 PLPPR2 PSKH2 PSPC1

Column: 12885_2021_8811_MOESM2_ESM.xlsx-recurrent-aberrations-ascat-fre-Unnamed_299
Caption: DNA copy number profiles with numerous recurrent alterations observed in almost all chromosomes (Fig. **2**)  Additional file 2. Recurrent aberrant regions and associated genes
Genes (11): FDPS FOXE1 HMMR HNRNPH2 KPNA2 LRRC2 NPSR1 ORC3 PLPPR3 PTDSS1 RAB20

Column: 12885_2021_8811_MOESM2_ESM.xlsx-recurrent-aberrations-ascat-fre-Unnamed_300
Caption: DNA copy number profiles with numerous recurrent alterations observed in almost all chromosomes (Fig. **2**)  Additional file 2. Recurrent aberrant regions and associated genes
Genes (11): FH HPRT1 KPNB1 LRG1 LRRC3B NPVF NSG2 PTK2 RAP2A SOX15 TMEM8B

Column: 12885_2021_8811_MOESM2_ESM.xlsx-recurrent-aberrations-ascat-fre-Unnamed_301
Caption: DNA copy number profiles with numerous recurrent alterations observed in almost all chromosomes (Fig. **2**)  Additional file 2. Recurrent aberrant regions and associated genes
Genes (12): FLAD1 FPGS HNRNPA0 HS6ST2 KRT13 LRRC25 LRRFIP2 NPY OSTM1 PTP4A3 RASA3 SPAG7

Column: 12885_2021_8811_MOESM2_ESM.xlsx-recurrent-aberrations-ascat-fre-Unnamed_302
Caption: DNA copy number profiles with numerous recurrent alterations observed in almost all chromosomes (Fig. **2**)  Additional file 2. Recurrent aberrant regions and associated genes
Genes (11): FLG FREM1 HNRNPAB HSD17B10 KRT14 LRRC8E LRRN1 NSUN5 PA2G4 RASL11A SPATA22

Column: 12885_2021_8811_MOESM2_ESM.xlsx-recurrent-aberrations-ascat-fre-Unnamed_303
Caption: DNA copy number profiles with numerous recurrent alterations observed in almost all chromosomes (Fig. **2**)  Additional file 2. Recurrent aberrant regions and associated genes
Genes (12): FLG2 FRMD3 HNRNPH1 HSFX1 KRT15 LRTM1 LSM4 NT5C3A PACRG PUF60 RB1 SPDYE4

Column: 12885_2021_8811_MOESM2_ESM.xlsx-recurrent-aberrations-ascat-fre-Unnamed_304
Caption: DNA copy number profiles with numerous recurrent alterations observed in almost all chromosomes (Fig. **2**)  Additional file 2. Recurrent aberrant regions and associated genes
Genes (10): FRMPD1 HOMER1 HTATSF1 KRT16 LSM3 LSM7 NUDCD3 PRKN RBM26 SPECC1

Column: 12885_2021_8811_MOESM2_ESM.xlsx-recurrent-aberrations-ascat-fre-Unnamed_305
Caption: DNA copy number profiles with numerous recurrent alterations observed in almost all chromosomes (Fig. **2**)  Additional file 2. Recurrent aberrant regions and associated genes
Genes (11): FSD1L HRH2 HTR2C KRT17 LTF LYL1 NUDT1 PBOV1 PYCR3 RCBTB1 SPEM1

Column: 12885_2021_8811_MOESM2_ESM.xlsx-recurrent-aberrations-ascat-fre-Unnamed_306
Caption: DNA copy number profiles with numerous recurrent alterations observed in almost all chromosomes (Fig. **2**)  Additional file 2. Recurrent aberrant regions and associated genes
Genes (11): FUBP3 HSD17B4 HUWE1 KRT19 LYZL4 MADCAM1 NUP42 PCMT1 RAD21 RCBTB2 SPNS2

Column: 12885_2021_8811_MOESM2_ESM.xlsx-recurrent-aberrations-ascat-fre-Unnamed_307
Caption: DNA copy number profiles with numerous recurrent alterations observed in almost all chromosomes (Fig. **2**)  Additional file 2. Recurrent aberrant regions and associated genes
Genes (11): FLVCR1 FUT7 HSPA4 IDH3G LZTFL1 MAN2B1 NXPH1 PDCD2 RAD54B RFC3 SPNS3

Column: 12885_2021_8811_MOESM2_ESM.xlsx-recurrent-aberrations-ascat-fre-Unnamed_308
Caption: DNA copy number profiles with numerous recurrent alterations observed in almost all chromosomes (Fig. **2**)  Additional file 2. Recurrent aberrant regions and associated genes
Genes (13): FMN2 FXN HSPA9 IDS KRT9 LRAT MAGI1 MAP1S OGDH PDE10A RALYL RFXAP SREBF1

Column: 12885_2021_8811_MOESM2_ESM.xlsx-recurrent-aberrations-ascat-fre-Unnamed_309
Caption: DNA copy number profiles with numerous recurrent alterations observed in almost all chromosomes (Fig. **2**)  Additional file 2. Recurrent aberrant regions and associated genes
Genes (13): FMO1 GABBR2 HSPB3 IGBP1 LRBA MANF MAP2K2 OSBPL3 P3H4 PDE7B RBM12B RNASEH2B SRR

Column: 12885_2021_8811_MOESM2_ESM.xlsx-recurrent-aberrations-ascat-fre-Unnamed_310
Caption: DNA copy number profiles with numerous recurrent alterations observed in almost all chromosomes (Fig. **2**)  Additional file 2. Recurrent aberrant regions and associated genes
Genes (13): FMO2 GADD45G HTR1A IGSF1 LGALS3BP LRIT3 MAP2K7 MAP4 PAPOLB PDSS2 RDH10 RNF113B STX8

Column: 12885_2021_8811_MOESM2_ESM.xlsx-recurrent-aberrations-ascat-fre-Unnamed_311
Caption: DNA copy number profiles with numerous recurrent alterations observed in almost all chromosomes (Fig. **2**)  Additional file 2. Recurrent aberrant regions and associated genes
Genes (13): FMO3 GALNT12 HTR4 IKBKG LIMD2 LRP2BP MAPKAPK3 MARCHF2 PDE1C PERP RECQL4 RNF17 TAX1BP3

Column: 12885_2021_8811_MOESM2_ESM.xlsx-recurrent-aberrations-ascat-fre-Unnamed_312
Caption: DNA copy number profiles with numerous recurrent alterations observed in almost all chromosomes (Fig. **2**)  Additional file 2. Recurrent aberrant regions and associated genes
Genes (12): FMO4 GALT IL13RA1 LLGL2 LSM6 MAST1 MCIDAS METTL6 OBI1 PDGFA PEX3 TBC1D26

Column: 12885_2021_8811_MOESM2_ESM.xlsx-recurrent-aberrations-ascat-fre-Unnamed_313
Caption: DNA copy number profiles with numerous recurrent alterations observed in almost all chromosomes (Fig. **2**)  Additional file 2. Recurrent aberrant regions and associated genes
Genes (9): FMO5 GAPVD1 IK IL13RA2 MAB21L2 MAST3 PEX7 RGS22 RNF6

Column: 12885_2021_8811_MOESM2_ESM.xlsx-recurrent-aberrations-ascat-fre-Unnamed_314
Caption: DNA copy number profiles with numerous recurrent alterations observed in almost all chromosomes (Fig. **2**)  Additional file 2. Recurrent aberrant regions and associated genes
Genes (11): GARNL3 IL12B IL1RAPL1 MAD2L1 MATK MITF PGAM2 PGM3 RHPN1 RXFP2 TBC1D28

Column: 12885_2021_8811_MOESM2_ESM.xlsx-recurrent-aberrations-ascat-fre-Unnamed_315
Caption: DNA copy number profiles with numerous recurrent alterations observed in almost all chromosomes (Fig. **2**)  Additional file 2. Recurrent aberrant regions and associated genes
Genes (11): GAS1 IL13 IL1RAPL2 MAML3 MAU2 MKRN2 PHACTR2 PHF14 RIMS2 SACS TEKT1

Column: 12885_2021_8811_MOESM2_ESM.xlsx-recurrent-aberrations-ascat-fre-Unnamed_316
Caption: DNA copy number profiles with numerous recurrent alterations observed in almost all chromosomes (Fig. **2**)  Additional file 2. Recurrent aberrant regions and associated genes
Genes (12): FMOD GBA2 IL17B IL2RG MANBA MBD3 MLH1 PHF10 PHKG1 RIPK2 SAP18 TEKT3

Column: 12885_2021_8811_MOESM2_ESM.xlsx-recurrent-aberrations-ascat-fre-Unnamed_317
Caption: DNA copy number profiles with numerous recurrent alterations observed in almost all chromosomes (Fig. **2**)  Additional file 2. Recurrent aberrant regions and associated genes
Genes (11): G0S2 GBGT1 IL3 MAP9 MBD3L1 MOBP PHIP PHTF2 RNF139 SCEL TIMM22

Column: 12885_2021_8811_MOESM2_ESM.xlsx-recurrent-aberrations-ascat-fre-Unnamed_318
Caption: DNA copy number profiles with numerous recurrent alterations observed in almost all chromosomes (Fig. **2**)  Additional file 2. Recurrent aberrant regions and associated genes
Genes (11): GABPB2 GCNT1 GSAP IL31RA MAPK10 MBD3L2 MON1A PKIB RNF19A SERP2 TLCD2

Column: 12885_2021_8811_MOESM2_ESM.xlsx-recurrent-aberrations-ascat-fre-Unnamed_319
Caption: DNA copy number profiles with numerous recurrent alterations observed in almost all chromosomes (Fig. **2**)  Additional file 2. Recurrent aberrant regions and associated genes
Genes (11): GALNT2 GDA IL4 MARCHF1 MCOLN1 MRPS25 PKD1L1 PLAGL1 RPL30 SERPINE3 TM4SF5

Column: 12885_2021_8811_MOESM2_ESM.xlsx-recurrent-aberrations-ascat-fre-Unnamed_320
Caption: DNA copy number profiles with numerous recurrent alterations observed in almost all chromosomes (Fig. **2**)  Additional file 2. Recurrent aberrant regions and associated genes
Genes (11): GFI1B IL5 IQSEC2 MED16 MEPE MST1 PLEKHA8 PLEKHG1 RPL7 SETDB2 TMEM102

Column: 12885_2021_8811_MOESM2_ESM.xlsx-recurrent-aberrations-ascat-fre-Unnamed_321
Caption: DNA copy number profiles with numerous recurrent alterations observed in almost all chromosomes (Fig. **2**)  Additional file 2. Recurrent aberrant regions and associated genes
Genes (12): GATAD2B GGTA1 IL6ST IRAK1 MED26 METAP1 MST1R PLG PMS2 RPL8 SGCG TMEM107

Column: 12885_2021_8811_MOESM2_ESM.xlsx-recurrent-aberrations-ascat-fre-Unnamed_322
Caption: DNA copy number profiles with numerous recurrent alterations observed in almost all chromosomes (Fig. **2**)  Additional file 2. Recurrent aberrant regions and associated genes
Genes (11): GBA1 GKAP1 IL9 IRS4 MEF2B METTL14 MTMR14 PLN RRM2B SHISA2 TMEM11

Column: 12885_2021_8811_MOESM2_ESM.xlsx-recurrent-aberrations-ascat-fre-Unnamed_323
Caption: DNA copy number profiles with numerous recurrent alterations observed in almost all chromosomes (Fig. **2**)  Additional file 2. Recurrent aberrant regions and associated genes
Genes (10): BORCS8 GLDC IPO11 ITGB1BP2 MFAP3L MUSTN1 PM20D2 RRS1 SIAH3 TMEM220

Column: 12885_2021_8811_MOESM2_ESM.xlsx-recurrent-aberrations-ascat-fre-Unnamed_324
Caption: DNA copy number profiles with numerous recurrent alterations observed in almost all chromosomes (Fig. **2**)  Additional file 2. Recurrent aberrant regions and associated genes
Genes (11): GGPS1 GLE1 IQGAP2 ITIH6 MEX3D MFSD8 MYD88 PNISR RSPO2 SKA3 TMEM88

Column: 12885_2021_8811_MOESM2_ESM.xlsx-recurrent-aberrations-ascat-fre-Unnamed_325
Caption: DNA copy number profiles with numerous recurrent alterations observed in almost all chromosomes (Fig. **2**)  Additional file 2. Recurrent aberrant regions and associated genes
Genes (10): EMC6 GJA5 GLIPR2 IRF1 ITM2A MYL3 PNLDC1 POLD2 RUNX1T1 SLAIN1

Column: 12885_2021_8811_MOESM2_ESM.xlsx-recurrent-aberrations-ascat-fre-Unnamed_326
Caption: DNA copy number profiles with numerous recurrent alterations observed in almost all chromosomes (Fig. **2**)  Additional file 2. Recurrent aberrant regions and associated genes
Genes (11): GJA8 GLIS3 IRGM MGST2 MIDN MYRIP PNRC1 POLM SAMD12 SLC10A2 TMEM95

Column: 12885_2021_8811_MOESM2_ESM.xlsx-recurrent-aberrations-ascat-fre-Unnamed_327
Caption: DNA copy number profiles with numerous recurrent alterations observed in almost all chromosomes (Fig. **2**)  Additional file 2. Recurrent aberrant regions and associated genes
Genes (10): ANOS1 CENPU GJC2 GLT6D1 ISL1 MIER2 POPDC3 SCRIB SLC15A1 TNFRSF13B

Column: 12885_2021_8811_MOESM2_ESM.xlsx-recurrent-aberrations-ascat-fre-Unnamed_328
Caption: DNA copy number profiles with numerous recurrent alterations observed in almost all chromosomes (Fig. **2**)  Additional file 2. Recurrent aberrant regions and associated genes
Genes (12): GLRX2 GNA14 ISOC1 KCND1 MKNK2 MMAA NBEAL2 POM121 POU3F2 SCRT1 SLC25A15 TNFSF12

Column: 12885_2021_8811_MOESM2_ESM.xlsx-recurrent-aberrations-ascat-fre-Unnamed_329
Caption: DNA copy number profiles with numerous recurrent alterations observed in almost all chromosomes (Fig. **2**)  Additional file 2. Recurrent aberrant regions and associated genes
Genes (12): COLGALT2 GNAQ ITGA1 KCNE5 MLLT1 MMRN1 NCKIPSD POM121L12 PPIL4 SCX SLC25A30 TNFSF13

Column: 12885_2021_8811_MOESM2_ESM.xlsx-recurrent-aberrations-ascat-fre-Unnamed_330
Caption: DNA copy number profiles with numerous recurrent alterations observed in almost all chromosomes (Fig. **2**)  Additional file 2. Recurrent aberrant regions and associated genes
Genes (11): GLUL GNE ITGA2 KDM5C MND1 MOB3A POMZP3 PPIL6 SDC2 SLC46A3 TNK1

Column: 12885_2021_8811_MOESM2_ESM.xlsx-recurrent-aberrations-ascat-fre-Unnamed_331
Caption: DNA copy number profiles with numerous recurrent alterations observed in almost all chromosomes (Fig. **2**)  Additional file 2. Recurrent aberrant regions and associated genes
Genes (12): GNG10 GNG4 ITK KDM6A MOB1B MPND NDUFAF3 POR PPP1R14C SGK3 SLC7A1 TOM1L2

Column: 12885_2021_8811_MOESM2_ESM.xlsx-recurrent-aberrations-ascat-fre-Unnamed_332
Caption: DNA copy number profiles with numerous recurrent alterations observed in almost all chromosomes (Fig. **2**)  Additional file 2. Recurrent aberrant regions and associated genes
Genes (11): GNPAT GOLGA1 JAKMIP2 KIAA1210 MPV17L2 NEK10 POU6F2 PRDM1 SHARPIN SLITRK1 TOP3A

Column: 12885_2021_8811_MOESM2_ESM.xlsx-recurrent-aberrations-ascat-fre-Unnamed_333
Caption: DNA copy number profiles with numerous recurrent alterations observed in almost all chromosomes (Fig. **2**)  Additional file 2. Recurrent aberrant regions and associated genes
Genes (10): GOLGA2 JMY MRI1 MRPL1 NEK4 NEXMIF PRDM13 SLA SLITRK5 TP53

Column: 12885_2021_8811_MOESM2_ESM.xlsx-recurrent-aberrations-ascat-fre-Unnamed_334
Caption: DNA copy number profiles with numerous recurrent alterations observed in almost all chromosomes (Fig. **2**)  Additional file 2. Recurrent aberrant regions and associated genes
Genes (12): GOLM1 GOLPH3L KCNIP1 KIF4A MRPL34 MRPS18C NGLY1 PPIA PREP SLC10A5 SLITRK6 TRAPPC1

Column: 12885_2021_8811_MOESM2_ESM.xlsx-recurrent-aberrations-ascat-fre-Unnamed_335
Caption: DNA copy number profiles with numerous recurrent alterations observed in almost all chromosomes (Fig. **2**)  Additional file 2. Recurrent aberrant regions and associated genes
Genes (11): GOLT1A GPR107 KCNMB1 KLF8 MRPL4 MTHFD2L NICN1 PRKAR1B PRR18 SLC25A32 SMAD9
